Source: Rummagene, which extracts columns of genes from supplementary tables. Genes are given as human symbols even where the study used another organism, and not in the table's order.

Genes (22): ATP5PF BAG6 C6orf47 CLIC1 F10 F11 F12 F2 F3 F5 F7 F8 F9 GPANK1 MAMLD1 MSH5 NPAT PPT2 PRB3 RLN2 SLC7A5 WHR1
Column: 41419_2025_8327_MOESM1_ESM.pdf-3-E13

Genes (14): ACOT7 AGPS C11orf98 CGB7 DDX39A KIF2A MYO1C NACA NUDT19 PDLIM1 POM121C RNF223 SLC35A4 SNAP23
Column: 41419_2025_8327_MOESM1_ESM.pdf-13-SMCHD1

Genes (14): AIP AP3B1 ATOX1 DFFA HIP1 LGALS8 MEN1 NDUFS8 PGRMC1 PSMD11 PSMD12 PSMD9 STXBP3 SUPT5H
Column: 41419_2025_8327_MOESM1_ESM.pdf-14-HAX1

Genes (15): AGRN DNM1L EIF3F EXOC5 GOLIM4 IGF2BP3 IPO5 PDHX PIK3C2A PLOD2 POLRMT QSOX1 RTCA SAP18 SLC33A1
Column: 41419_2025_8327_MOESM1_ESM.pdf-15-CLIC1

Genes (15): CCN1 DDX3X KPNA3 KPNA4 LAD1 MAN2B1 NOP56 PDXK PES1 PODXL PPP6C PSMD14 SDCBP UBE2C ZNF593
Column: 41419_2025_8327_MOESM1_ESM.pdf-16-NDUFA4

Genes (16): ABLIM1 ADAM10 AP3D1 ARID1A CDK2AP1 CHD1 CLDN4 COPE COX7A2L GOSR2 NDUFAB1 NEMP1 PLPP1 STX16 TOR1A TXNDC9
Column: 41419_2025_8327_MOESM1_ESM.pdf-17-SCD

Genes (14): ACOT8 BCKDK CDIPT IFIT3 MEIS2 NRP1 PDCD5 PRMT5 PSMA7 PTGES SCAMP3 TCERG1 TNPO2 TPP1
Column: 41419_2025_8327_MOESM1_ESM.pdf-18-EI24

Genes (15): AURKA CASK GIPC1 HAT1 HGS HNRNPDL IRF6 MYL12A PPP1R12A SEC16A SLC27A2 SPTBN2 TIMM23 UQCRQ XPO1
Column: 41419_2025_8327_MOESM1_ESM.pdf-19-MGST3

Genes (14): AGPAT2 ARPC1B ARPC2 ARPC3 BET1 NPC1 PFAS PLSCR1 POLR1C PRORP SCAMP1 SCAMP2 TRIM24 U2SURP
Column: 41419_2025_8327_MOESM1_ESM.pdf-20-PLXNB2

Genes (15): GNPAT LAMA5 MRPS12 NDUFA1 NKRF OGT PFDN6 PMM2 RER1 SPTLC1 SPTLC2 SURF4 TM9SF1 WDR46 ZNF185
Column: 41419_2025_8327_MOESM1_ESM.pdf-21-PGRMC2

Genes (15): ABCC4 ABCC5 BCAT2 EIF3D EIF3H HDAC3 HMGB3 IPO8 NVL P4HA2 POLR1G PPM1G SLC16A3 STX7 YKT6
Column: 41419_2025_8327_MOESM1_ESM.pdf-22-INPP4B

Genes (14): CYB5B DHX15 DYNC1LI2 KCNN4 NDUFS4 PHGDH POLR2D PRPF4 PSMD3 RNMT RRP8 SIPA1L1 TAPBP TTI1
Column: 41419_2025_8327_MOESM1_ESM.pdf-23-ARPC5

Genes (15): B4GALT5 EEF1E1 EIF4G3 EMC8 GPAA1 HNRNPR PAPSS1 PPIH PRPF3 SART1 SPINT1 SPINT2 TPD52L2 TXNL1 ZW10
Column: 41419_2025_8327_MOESM1_ESM.pdf-24-RBFOX2

Genes (14): AKR7A2 CHMP2A DENR EPB41L2 LAMTOR5 PLRG1 PRC1 SGCE TGOLN2 TIMM44 TRAPPC3 TSPAN6 XPOT ZNF207
Column: 41419_2025_8327_MOESM1_ESM.pdf-25-HTRA2

Genes (15): ACTN4 AP1G1 BUB3 BUD23 GATC GET3 GSTZ1 HTATSF1 NDUFA2 NDUFB3 NDUFC1 PLPP2 SGTA STX6 SYNGR2
Column: 41419_2025_8327_MOESM1_ESM.pdf-26-NDUFB5

Genes (15): AHCYL1 AKAP8 CALU EDIL3 IDH3B MYO1B NARS1 NDUFS5 NUDT21 RAD21 RRP9 SCO2 SLC25A17 STRN TIMM8A
Column: 41419_2025_8327_MOESM1_ESM.pdf-27-ENSA

Genes (16): ACSL4 AQR FZD6 KDM1A MED14 MGRN1 MPZL2 OGA OPA1 PCDH7 PPL SIPA1L3 SMARCA5 SNX3 STX10 URB1
Column: 41419_2025_8327_MOESM1_ESM.pdf-28-DHX16

Genes (16): CCNT1 CDC40 CTNND1 DIAPH1 DPM1 KPNA6 MRPS14 PLIN3 PLOD3 PQBP1 SELENOF SNX2 TOM1 TPST1 UGDH USO1
Column: 41419_2025_8327_MOESM1_ESM.pdf-29-SYNCRIP

Genes (16): ABCB7 ATP9A BRD4 CLASP2 CPNE3 DKC1 DNAJA2 EIF5B FZD7 HIP1R NBN PFDN1 PLXNA2 PTCD1 RNGTT WDR1
Column: 41419_2025_8327_MOESM1_ESM.pdf-30-TIMM17B

Genes (15): CLUH CNOT3 COQ9 DNAJB6 DNAJC13 GGCT NDUFS2 NDUFS7 NIPSNAP2 PDCD6 PHF2 SEMA7A TMEM127 ZC3H11A ZPR1
Column: 41419_2025_8327_MOESM1_ESM.pdf-31-RNF40

Genes (13): CS FLNB LRCH4 MPDU1 MTX2 NDUFS6 NME6 PEX14 PRPF40A SEC22B SH3BGRL VPS26A VPS4B
Column: 41419_2025_8327_MOESM1_ESM.pdf-32-TBCA

Genes (15): BANF1 CSDE1 EED ERLIN1 GPC4 HSBP1 MED24 NDUFS3 PMPCB PSIP1 SF3B1 SRSF10 SUPT3H TNFRSF21 WBP4
Column: 41419_2025_8327_MOESM1_ESM.pdf-33-NDUFB1

Genes (15): ATP6AP2 CREG1 CRTAP ERAL1 LYPLA1 NPM3 NUP155 POP7 RP2 RPP40 SLC25A12 SNRNP200 SURF6 UTP20 WDHD1
Column: 41419_2025_8327_MOESM1_ESM.pdf-34-PRKRA

Genes (14): ARL6IP5 ATP5PD ATRN BCAS2 CCNK DGAT1 DHRS3 DNAJC8 EIF3J GATB IDH1 PSMD10 SCO1 SMNDC1
Column: 41419_2025_8327_MOESM1_ESM.pdf-35-EIF3G

Genes (16): ATP5MG B3GAT3 CLPX CPD GLRX3 MICAL2 MTA2 MYO1D PHF14 RSL1D1 SNCG SRP72 TOMM70 TOX4 UFL1 WFS1
Column: 41419_2025_8327_MOESM1_ESM.pdf-36-FLOT1

Genes (16): ABLIM3 AP2A2 ENDOD1 ERLIN2 FRYL GLS HEXIM1 PLPBP PRPF6 RHOBTB3 SCAF4 SEC31A SUN1 UBR5 UBXN7 YIF1A
Column: 41419_2025_8327_MOESM1_ESM.pdf-37-TMEM63A

Genes (15): KIF20A KIF4A LETM1 LUC7L3 MFN2 NDUFA3 NDUFA7 NDUFB4 NDUFB8 RTN3 SCEL SNX4 UBE4B ZFPL1 ZRANB2
Column: 41419_2025_8327_MOESM1_ESM.pdf-38-NDUFB6

Genes (15): CCNDBP1 FKBP9 IPO7 KAT7 LYPD3 LYPLA2 MPZL1 NDUFA10 NDUFC2 PGLS PGM3 SMC2 TRIM16 VAPB ZBTB7A
Column: 41419_2025_8327_MOESM1_ESM.pdf-39-GOSR1

Genes (15): ACSL3 AHSA1 CDS2 CPSF4 ETHE1 MPC2 NSA2 PARN POLR1A PSMG1 SEC24A SGPL1 SNAP29 SVIL YEATS4
Column: 41419_2025_8327_MOESM1_ESM.pdf-40-CD2BP2

Genes (14): ABHD16A AIFM1 AP2A1 BAG2 BAG3 BPNT1 GNA14 HSPA4L LSM8 MAP4K4 PTBP3 STAU1 TXNDC12 WIZ
Column: 41419_2025_8327_MOESM1_ESM.pdf-41-OXSR1

Genes (16): ACTL6A AGR2 CLPTM1 CYB5A CYB5R3 GLUD1 GSR LDHA MBD3 MT-CO1 MT-CO2 MT-CO3 NDUFB10 NSD2 SOD1 TOMM40
Column: 41419_2025_8327_MOESM1_ESM.pdf-42-SYF2

Genes (17): AK1 APOC3 CST3 EGFR GOT2 HFE HLA-B HPRT1 HRAS KRAS LDLR LMNA NRAS PGK1 PLAU TGFB1 TIMP1
Column: 41419_2025_8327_MOESM1_ESM.pdf-43-PNP

Genes (17): ALDOA ANXA1 APOB CAT CSTB FTH1 FTL GBA1 HMGCR MT-ATP8 MT-ND4 MT-ND5 OAT PRNP SOD2 TFRC TK1
Column: 41419_2025_8327_MOESM1_ESM.pdf-44-FN1

Genes (14): APP ATP1A1 ATP1B1 CAPNS1 ERBB2 GAPDH GNAI2 HLA-A HMGN1 HSPB1 RPN1 RPN2 SLC4A2 TP53
Column: 41419_2025_8327_MOESM1_ESM.pdf-45-TUBB4A

Genes (17): CDK1 EIF2S1 GLA GSN HMGN2 ITGB1 KRT18 PCCB PTMA RB1 RPLP0 RPLP1 RPLP2 SERPINE1 SLC25A5 SSB UROD
Column: 41419_2025_8327_MOESM1_ESM.pdf-46-SERPINB2

Genes (18): ANXA2 CAPN1 CTSD DBI EIF4E ENO1 EPHX1 GPI HEXA ITGAV LDHB NPM1 P4HB PSAP PYGL S100A6 TPM3 TUBB
Column: 41419_2025_8327_MOESM1_ESM.pdf-47-ATP5F1B

Genes (16): APRT CD55 CTSB CTSL EPRS1 FH HNRNPC IGF1R LAMB1 LYN RHOC SLC3A2 SP1 THBS1 UQCRH YES1
Column: 41419_2025_8327_MOESM1_ESM.pdf-48-HEXB

Genes (15): ANXA5 ASNS CYC1 GNAI3 HMBS HSP90AB1 MET NFIC PDHA1 PFKM RPS17 RPSA SNRNP70 SNRPB2 SRPRA
Column: 41419_2025_8327_MOESM1_ESM.pdf-49-GUSB

Genes (16): ACAA1 ANXA4 CLTA CLTB CNP DLD HMGB1 HMOX1 HNRNPA1 LGALS1 MRPL3 RBP1 SNRPA SNRPC SRP19 TPM1
Column: 41419_2025_8327_MOESM1_ESM.pdf-50-CD63

Genes (16): ALDOC CALM3 COX6C CT45A2 CTSH DERPC FDX1 H2AZ2 HSPA1B LTA4H PARP1 POLR1D RAB34 RO60 RRAS TACSTD2
Column: 41419_2025_8327_MOESM1_ESM.pdf-51-SNRPA1

Genes (15): ACP2 CLU COX5B CTSA DLAT ESD HSPA5 HSPA8 HSPD1 LAMC1 PRKAR1A PTPRF SLC2A1 TXN UMPS
Column: 41419_2025_8327_MOESM1_ESM.pdf-52-HLA-C

Genes (14): ACADM ADH5 DBT G6PD IGF2R LAMP1 MTHFD1 PC PRPS2 PYGB RALA RALB TOP1 TOP2A
Column: 41419_2025_8327_MOESM1_ESM.pdf-53-PDHB

Genes (16): ACTN1 ANXA3 CDH1 CKMT1A COX4I1 COX6A1 HARS1 IMPDH2 PCNA PEPD SLC25A4 SLC25A6 SRC TPR XRCC5 XRCC6
Column: 41419_2025_8327_MOESM1_ESM.pdf-54-PABPC1

Genes (16): ANXA8 CD59 EEF2 ETFA F3 GTF2F2 GYS1 LCP1 MIF MTHFD2 P4HA1 PDIA4 PLS3 PRKAR2A RNH1 TPT1
Column: 41419_2025_8327_MOESM1_ESM.pdf-55-LAMP2

Genes (15): AKR1A1 AKR1B1 COX6B1 COX7A2 DARS1 HNRNPL HSP90B1 IDE JUP PKM POU2F1 PRKCSH PVR SNRPB UQCRB
Column: 41419_2025_8327_MOESM1_ESM.pdf-56-CD99

Genes (17): B4GALT1 CBR1 CD44 CD46 COX7C DSP EZR GNS GSPT1 H2AX IFNGR1 ITGB4 NME1 NQO1 RPA2 RPS2 UCHL3
Column: 41419_2025_8327_MOESM1_ESM.pdf-57-RAC2

Genes (16): ATP2A2 EPCAM GLB1 GOT1 H1-2 H1-5 HMGA1 ITGA2 JUNB NDUFB7 POR PRKCA STMN1 TMEM11 UBTF YBX3
Column: 41419_2025_8327_MOESM1_ESM.pdf-58-ATF1

Genes (18): ARF4 CAPN2 CEBPB CTPS1 DDX5 GM2A ITGB5 ITGB6 LGALS3 NELFE PSMC3 PTPN1 PTPN2 RPL35A RPL7 SON TCP1 VCL
Column: 41419_2025_8327_MOESM1_ESM.pdf-59-PRKACA

Genes (15): ATP5PF CDH2 EIF2AK2 ERCC3 HK1 LIG1 NDUFV2 NUCLEOLIN PGAM1 POLR2C POLR2E RCC1 SDC1 UGT1A6 XRCC1
Column: 41419_2025_8327_MOESM1_ESM.pdf-60-RPL17

Genes (16): ANXA7 ATP2B1 BTF3 CAST COX5A CSNK2A2 EIF2S2 IMPDH1 LMNB1 M6PR MSH3 PSMB1 RAB5A RAB6A RXRA SLC9A1
Column: 41419_2025_8327_MOESM1_ESM.pdf-61-SRM

Genes (15): ACO1 CD9 CDK11B COMT CSRP1 FLNA MAOA MDK MMUT NT5E OSBP PTMS SDHB TGM2 VDAC1
Column: 41419_2025_8327_MOESM1_ESM.pdf-62-COL5A1

Genes (14): CDH3 FBL FDXR FECH GART ITGA6 NME2 PAICS SCP2 SFPQ TCEA1 TUBG1 UBA1 UQCRC2
Column: 41419_2025_8327_MOESM1_ESM.pdf-63-PCMT1

Genes (16): AHCY ATP5PB CFL1 CPT2 DTYMK EEF1B2 EIF4B GATA3 GCSH H2BC21 JAK1 KDELR1 ME2 NR2F2 RPS3 WARS1
Column: 41419_2025_8327_MOESM1_ESM.pdf-64-PPIB

Genes (16): ACAT1 ATP5F1A BRD2 CDK2 DNAJB1 ITGA3 MCM3 POLR2A PSMA1 PSMA2 PSMA3 PSMA4 RPS12 S100P TNC YY1
Column: 41419_2025_8327_MOESM1_ESM.pdf-65-ACP1

Genes (16): AK4 CALML3 CTNNA2 DNMT1 EEF1G FKBP2 HMGB2 IVD MGAT1 PTBP1 RPL13 STOM TARS1 U2AF2 VARS1 YWHAQ
Column: 41419_2025_8327_MOESM1_ESM.pdf-66-DDX6

Genes (17): ABCD3 APEX1 CAD CALR CANX ITPRID2 MAP4 MAPK1 NDUFS1 POLD1 PSMA5 PSMB4 PSMB5 PSMB6 PSMB8 RPA1 TEAD1
Column: 41419_2025_8327_MOESM1_ESM.pdf-67-RPL10

Genes (17): ALDH4A1 CASP1 CCN2 CRABP2 EEF1D EPHA2 EPHB2 GNA11 GRN GTF2E1 GTF2E2 LAP3 MARCKS PML S100A2 TKT TPP2
Column: 41419_2025_8327_MOESM1_ESM.pdf-68-ERCC5

Genes (15): ATP5F1D BLVRB CDC27 CMPK1 DDT ECHS1 HMOX2 NMT1 PDIA3 PPIF PPP2R1A PRDX3 PRDX5 PRDX6 RPL12
Column: 41419_2025_8327_MOESM1_ESM.pdf-69-ERP29

Genes (15): ADSL ALDH1B1 ALDH3A1 CLIP1 GDI1 LRPAP1 MAT2A POLR2B RRM2 SDC4 SDHA SLC7A1 SRI TIA1 TSPO
Column: 41419_2025_8327_MOESM1_ESM.pdf-70-ADSS2

Genes (15): ATIC DCTD DNAJA1 ELF1 GTF2H1 HIBADH HNRNPH1 HNRNPH3 PRDX2 PYCR1 S100A11 SFN STIP1 UQCRC1 YWHAB
Column: 41419_2025_8327_MOESM1_ESM.pdf-71-SLC6A6

Genes (17): ABCC1 ABCD1 ACSL1 BMI1 CSTF2 CTNNA1 CTNNB1 DUT GPC1 HSPA4 KDELR2 KIF5B MCM4 MCM5 MCM7 PHB1 SHMT2
Column: 41419_2025_8327_MOESM1_ESM.pdf-72-RPL9

Genes (18): ADD1 BSG COPB2 DEK FUS GTF2F1 HMGCL MYH10 MYH9 NUP214 PSMC2 RDX RFC2 RFC4 RPA3 RPL22 SPR TIMP3
Column: 41419_2025_8327_MOESM1_ESM.pdf-73-SERPINB6

Genes (14): ATP6V1E1 CPOX DLST HPCAL1 LONP1 LTBR NUP62 PGM1 POLR2I PPP1CC RPL4 SERPINB5 SRP14 TGFBR2
Column: 41419_2025_8327_MOESM1_ESM.pdf-74-ATP5F1C

Genes (16): ANP32A ATP6V1A COIL COL18A1 DDOST EIF4A3 ETFB GGCX HSPA9 LIPA RBMX RPL3 RPS19 SNCA TAGLN2 TALDO1
Column: 41419_2025_8327_MOESM1_ESM.pdf-75-FDFT1

Genes (17): ARL1 CAPG CCT6A CETN2 CUX1 EIF2S3 HADHA ID1 IL6ST MDH1 MDH2 MLH1 RFC3 RFC5 RPL13A STAT3 TXLNA
Column: 41419_2025_8327_MOESM1_ESM.pdf-76-FEN1

Genes (15): AKR1C3 BUD31 CASP3 ECI1 EIF1 GARS1 IARS1 MTREX NAA10 NCAPD3 PI4KA PRKCI RPS27 STAT1 TMPO
Column: 41419_2025_8327_MOESM1_ESM.pdf-77-ETV6

Genes (14): ACAA2 ECE1 GPD2 LRPPRC MAGEA10 MAGEA4 MATR3 MCAM MSH2 PRCP PTPN9 RANBP1 SLC1A3 SSR1
Column: 41419_2025_8327_MOESM1_ESM.pdf-78-RBM34

Genes (16): ATRX BAG6 CBX5 CRK CRKL MKI67 MTIF2 NOP2 NSF PPIC PSMC4 RANGAP1 RECQL TSFM USP5 VDAC2
Column: 41419_2025_8327_MOESM1_ESM.pdf-79-NAMPT

Genes (15): CAPZA2 CAPZB EIF1AX GNPDA1 IQGAP1 RPL21 RPL27A RPL28 RPL5 RPS10 RPS5 RPS9 STT3A UTRN YAP1
Column: 41419_2025_8327_MOESM1_ESM.pdf-80-MAP2K3

Genes (15): ARCN1 ATP5PO CD151 GCLM GLIPR1 LIMS1 LSS ME1 PREP PRRC2A PSMD8 QARS1 RPL29 SOX9 UQCRFS1
Column: 41419_2025_8327_MOESM1_ESM.pdf-81-ALDH1A3

Genes (14): ADGRE5 ALDH9A1 CSNK1A1 CSNK1D FASN HSPA13 IDH2 LMAN1 NASP PITPNB POLD2 PTDSS1 PXN RPL34
Column: 41419_2025_8327_MOESM1_ESM.pdf-82-CCT5

Genes (16): AARS1 ACADVL CARS1 CASP4 CENPF CTCF HARS2 MCM2 MRPL19 PCYT1A PRIM2 PSMB2 PSMB3 SARS1 SRP9 TUFM
Column: 41419_2025_8327_MOESM1_ESM.pdf-83-CCT3

Genes (15): ACOT2 GMPS GNAQ HINT1 LIG3 MRE11 MTHFS NDUFV1 NT5C2 NUMB NUP153 RANBP2 RBM25 SEPHS1 TMED10
Column: 41419_2025_8327_MOESM1_ESM.pdf-84-YLPM1

Genes (17): ANXA11 BCAM CCT4 CCT8 CDK7 CDK9 DNM2 EMD GDI2 METAP2 MMP14 PPT1 RPL14 SERPINH1 SLC26A2 ST13 VASP
Column: 41419_2025_8327_MOESM1_ESM.pdf-85-IDH3A

Genes (15): ALDH3A2 BCAP31 CAV2 DAP3 FXR1 FXR2 HCFC1 IDH3G MECP2 RAB13 RAB5C RAB7A RAB9A SMARCA4 SSR4
Column: 41419_2025_8327_MOESM1_ESM.pdf-86-PAPOLA

Genes (15): CLCN7 DYNLT3 HDGF HNRNPA3 HNRNPM HSD17B4 KPNA1 KPNA2 MNAT1 NDUFA8 PGD PSMD7 UBE2E1 USP11 VAMP7
Column: 41419_2025_8327_MOESM1_ESM.pdf-87-ALDH5A1

Genes (15): AGFG1 AKR1C2 ARHGDIA ARHGDIB EFNB2 HK2 HNRNPF MRPL12 MSH6 NDST1 POLR2H RBM5 RIDA SMS VAV2
Column: 41419_2025_8327_MOESM1_ESM.pdf-88-NCBP2

Genes (16): ACLY AP2S1 ARFIP1 ARFIP2 COPA COPB1 CTSC HCCS HMGA2 IST1 METAP1 NUP98 PPP5C SLC16A1 SLC25A1 SUCLG1
Column: 41419_2025_8327_MOESM1_ESM.pdf-89-CAPZA1

Genes (12): AK2 ATP1B3 EIF5 EPHA4 EPHB4 NAPA RAD23A RAD23B RARS1 SUB1 USP14 YARS1
Column: 41419_2025_8327_MOESM1_ESM.pdf-90-SEC24C

Genes (16): ADAR ADK CSE1L FOXA1 GFER HADHB MANF MFAP1 NAP1L1 NPEPPS PSMD4 SEC13 SNU13 TMBIM6 TPD52 VCP
Column: 41419_2025_8327_MOESM1_ESM.pdf-91-SLC12A2

Genes (14): ATP5ME ATP5MF ATP5MJ BID CTBP2 EIF3B EIF6 MARS1 MAZ NDUFA6 OXCT1 RRP1 STX17 TMEM33
Column: 41419_2025_8327_MOESM1_ESM.pdf-92-HNRNPH2

Genes (16): ANTXR2 ARPC4 CD81 EIF3E EIF4A1 EPPK1 GSDMD H2BC14 MTPN MYL6 NUP107 PPP4C RAB25 ROMO1 TPI1 UBE2G2
Column: 41419_2025_8327_MOESM1_ESM.pdf-93-SYNJ2BP

Genes (17): ACTR3 CDC42 DSTN GMFB PSMA6 RAB10 RAB14 RAB2A RAB4B RAB5B RAB8A S100A10 SRP54 UBE2D2 UBE2K UBE2M UBE2N
Column: 41419_2025_8327_MOESM1_ESM.pdf-94-RPS20

Genes (15): ABCE1 ACTR1A ARF1 COPS2 HSPE1 PSME3 RAP1B RAP2B RHOA RPL15 RPL26 RPL27 RPL37A RPS3A SEC61A1
Column: 41419_2025_8327_MOESM1_ESM.pdf-95-ACTR2

Genes (14): AP1S1 B2M COPZ1 DAD1 HNRNPK NPC2 NUTF2 PPP1CA RPS7 RRAS2 TIMM10 UFM1 WDR5 YWHAG
Column: 41419_2025_8327_MOESM1_ESM.pdf-96-VBP1

Genes (16): LSM3 LSM6 PSMC1 PSMC5 RPS11 RPS13 RPS14 RPS15A RPS16 RPS18 RPS23 RPS29 RPS8 SNRPE SNRPF YWHAE
Column: 41419_2025_8327_MOESM1_ESM.pdf-97-PPP1CB

Genes (16): ARF6 CNBP ETF1 H4C1 POLR2G PSMC6 RAB1A RAN RPL23A RPL7A RPS4X RPS6 SELENOT SNRPD2 SNRPD3 TMSB4X
Column: 41419_2025_8327_MOESM1_ESM.pdf-98-SNRPD1

Genes (14): GNB1 GNB2 POLR2L RAP1A RBX1 RPL10A RPL30 RPL31 RPL32 RPS15 RPS24 RPS25 RPS26 RPS28
Column: 41419_2025_8327_MOESM1_ESM.pdf-99-RPL23

Genes (15): AP2B1 DYNLL1 FKBP1A GNAI1 GNAS GRB2 PPIA PPP2R2A PPP3R1 RAC1 RPL8 RPS27A SUMO1 TRA2B YWHAZ
Column: 41419_2025_8327_MOESM1_ESM.pdf-100-RPL11

Genes (15): ACTC1 ACTG1 CSNK2B EIF5A GNG5 PPP2CA RACK1 RPS21 SEC11A SKP1 TMSB10 TPM4 UBE2I UBE2L3 YBX1
Column: 41419_2025_8327_MOESM1_ESM.pdf-101-RPL38

Genes (15): CCT2 CSNK1G2 CSNK2A1 CXADR EIF4G2 GSTO1 GTF2I NOP14 RAE1 RBM6 RPP30 SRPK2 TUBA1B TUBA4A TUBB4B
Column: 41419_2025_8327_MOESM1_ESM.pdf-102-EEF1A1

Genes (15): ABAT ADAM17 BASP1 IL13RA1 KGD4 LCN2 MRPS10 MRPS22 MRPS25 MRPS35 MRPS5 NUCB2 PRKDC PRR3 TMF1
Column: 41419_2025_8327_MOESM1_ESM.pdf-103-JAG1

Genes (14): ARF5 CBX1 COG7 ERH HMGN5 LACTB MRPS15 MRPS34 MRPS6 MRPS9 RHOG RPL24 SARNP SMAD3
Column: 41419_2025_8327_MOESM1_ESM.pdf-104-MRPS11

Genes (17): ATP2C1 CDC42EP1 CLTC CYCS DGCR2 FOXK1 GTF2B H3-3A HDLBP HSF1 PITPNA PURA RBM10 RBM3 SLC25A3 SRSF3 TFAM
Column: 41419_2025_8327_MOESM1_ESM.pdf-105-RPL19

Genes (16): CAP1 DR1 EXOSC10 FABP5 HMGCS1 HNRNPU IFITM3 REEP5 RUNX1 SET SLC7A5 SORD SPTBN1 SRSF2 TIAL1 U2AF1
Column: 41419_2025_8327_MOESM1_ESM.pdf-106-FKBP3

Genes (16): AKAP12 COL7A1 DSC2 EWSR1 FKBP4 H1-1 KIF23 MAP2K1 NRG1 NUCB1 OGDH PLCB3 PLOD1 RPL18A RPL6 TOP2B
Column: 41419_2025_8327_MOESM1_ESM.pdf-107-PFKP

Genes (15): AKR1C1 CAV1 CEBPZ EIF4G1 GBE1 GLO1 LMNB2 MECOM NOTCH2 PLAUR SSBP1 TAP1 TAP2 TLE3 TNFAIP2
Column: 41419_2025_8327_MOESM1_ESM.pdf-108-SLC25A11

Genes (16): APLP2 CALD1 CSTF1 CTDSPL2 EEF1A2 EXOSC9 GFPT1 KDSR PLP2 PRKCD PSME1 PTK2 PTPN11 PTPN12 RING1 SRSF11
Column: 41419_2025_8327_MOESM1_ESM.pdf-109-YWHAH

Genes (15): ARHGAP1 BCL2L1 C1QBP CKAP4 DHX9 KHDRBS1 KLC1 PCDH1 PPP3CA PRDX1 RPL18 SPAG1 SRSF1 SRSF4 TJP1
Column: 41419_2025_8327_MOESM1_ESM.pdf-110-FMR1

Genes (14): DDR1 EHHADH EP300 GOLGA2 GOLGA3 MGAT5 NCBP1 NSUN2 PPID RBBP4 SLC20A2 SLFN5 SSRP1 VAC14
Column: 41419_2025_8327_MOESM1_ESM.pdf-111-CRYZ

Genes (14): AP1B1 BST2 CPSF1 GALNT1 GALNT2 HSPA14 MGAT2 NEXN NUP160 PMPCA SCRN1 ST3GAL1 TBL3 WASHC5
Column: 41419_2025_8327_MOESM1_ESM.pdf-112-AHNAK

Genes (16): AIMP1 ASPH CDC20 CHD3 CNTN1 EFEMP1 GRSF1 ILF2 ILF3 SF3A3 SFSWAP SMARCB1 STX4 TFCP2 TP53BP1 TWF1
Column: 41419_2025_8327_MOESM1_ESM.pdf-113-GTF3C1

Genes (17): ACACA ANK3 CHAF1A COASY CSTF3 DLG1 ECH1 EPS8 FLII GPS1 IK MRPL28 MTAP PPP1R8 PTP4A2 STRN3 TRAP1
Column: 41419_2025_8327_MOESM1_ESM.pdf-114-LMAN2

Genes (16): AIMP2 CBX3 DDX10 DNAJC3 FADD HNRNPA0 MAD2L1 NME3 PAK2 PRDX4 PSMD2 SRSF5 SRSF6 SRSF9 STX5 TARDBP
Column: 41419_2025_8327_MOESM1_ESM.pdf-115-PPFIA1

Genes (16): ATM CTBP1 DYNC1I2 EIF3I G3BP1 ILK MRPL49 MTA1 NNT ORC2 PABPC4 PTK7 PTPRS SNTB2 STX3 UBE2V1
Column: 41419_2025_8327_MOESM1_ESM.pdf-116-TRIM28

Genes (16): ADAM9 ASAH1 GOLGA4 HDAC1 MTX1 OS9 PDAP1 PICALM PRP4K SERINC3 SF3B2 SQSTM1 TCOF1 TMED1 TUBB3 TUSC3
Column: 41419_2025_8327_MOESM1_ESM.pdf-117-PPIG

Genes (17): CUL1 CUL2 CUL3 CUL4A CUL4B DCTN2 KRR1 LAPTM5 MOGS NAE1 PWP1 RAB32 SNW1 SNX1 STIM1 TPBG TRA2A
Column: 41419_2025_8327_MOESM1_ESM.pdf-118-CAMK2G

Genes (16): ARFRP1 BMPR2 BYSL CBFB CDK13 CUX1 DDX39B EXOSC2 GNL2 IDI1 LAMB3 LAMC2 NCOA4 NFYC SPTAN1 THOC5
Column: 41419_2025_8327_MOESM1_ESM.pdf-119-ALCAM

Genes (16): BOP1 CIRBP COTL1 COX17 DAG1 DSG2 EFR3A EIF3A HNRNPD IL18 SAFB2 SCARB2 TRIM29 UBAP2L URB2 VEZF1
Column: 41419_2025_8327_MOESM1_ESM.pdf-120-CKAP5

Genes (18): CTTN DCTN1 DPYSL3 DYNC1H1 EIF2B1 EIF4A2 FAM50A FHL2 FKBP8 FLOT2 FRG1 MAP7 MLEC MRPL58 RCN2 TRIM25 TTLL12 ZMYM3
Column: 41419_2025_8327_MOESM1_ESM.pdf-121-SCRIB

Genes (17): CAPRIN1 DHX8 DSC3 FAT1 GALE GALNT3 GRB7 ITPR2 ITPR3 MCM6 PDIA5 PLS1 PUM1 RBM39 SEMA3A SQLE ZNF460
Column: 41419_2025_8327_MOESM1_ESM.pdf-122-GNA13

Genes (14): BMS1 CLINT1 COG2 FXYD3 GANAB GOLGB1 LBR MESD PDCD11 PPP2R5D RRP1B SLC75A1 SMC1A USP10
Column: 41419_2025_8327_MOESM1_ESM.pdf-123-MDC1

Genes (16): CHD4 DRAP1 EMC2 GPNMB KPNB1 LASP1 NCAPH NOLC1 NUMA1 PSMD6 PSME4 SLMAP SPCS2 STARD3 WTAP ZNF638
Column: 41419_2025_8327_MOESM1_ESM.pdf-124-KIF22

Genes (15): ACOX1 ARL6IP1 EFTUD2 EIF4H EXOSC7 KARS1 LARS2 MORF4L2 NCAPD2 RRS1 SART3 SEPTIN2 SLC39A14 SUZ12 WDR43
Column: 41419_2025_8327_MOESM1_ESM.pdf-125-LAPTM4A

Genes (14): EBP EEA1 NECTIN1 NOMO1 NONO PCM1 PDIA6 PDK3 PEA15 PLEC PON2 PPA1 PTGES3 PTPA
Column: 41419_2025_8327_MOESM1_ESM.pdf-126-OXA1L

Genes (17): CNN3 DHCR24 ELOB ELOC PCBP1 PCBP2 PUM3 PWP2 RAB35 RBBP5 RCN1 RHEB RNPS1 RSU1 SF3B3 TMED2 TOMM20
Column: 41419_2025_8327_MOESM1_ESM.pdf-127-PTPRK

Genes (15): MAPRE2 MED1 NHERF2 PPP1R7 SEC23B SF1 SF3A1 SF3A2 SF3B4 SURF2 TGFBI TRAM1 TRIP11 TRIP6 TSN
Column: 41419_2025_8327_MOESM1_ESM.pdf-128-SAFB

Genes (15): ATP6AP1 ELAVL1 EZH2 MSMO1 NAB2 NEDD8 NSDHL RAB11B SLC1A5 STXBP2 TOMM34 UBE2V2 VAMP3 VPS72 ZYX
Column: 41419_2025_8327_MOESM1_ESM.pdf-129-MAPRE1

Genes (15): ADRM1 CCDC6 CDC37 CSRP2 DDB1 DPYSL2 FXN LAMA4 MRPL23 PKN2 PPP2R5E PSMD5 RBBP7 SYPL1 UAP1
Column: 41419_2025_8327_MOESM1_ESM.pdf-130-SEPTIN7

Genes (16): CLPP CPSF6 DBN1 DECR1 FSCN1 GUK1 IFI16 LAMA3 MAN2A1 NDUFA5 OCLN SMN1 SRSF7 TST UBE2S UGCG
Column: 41419_2025_8327_MOESM1_ESM.pdf-131-BAK1

Genes (14): ATP6V1F CYP51A1 HADH IMMT KNOP1 LY6K ME3 PCK2 RTN1 TPD52L1 TXNRD1 UGP2 UGT8 UPP1
Column: 41419_2025_8327_MOESM1_ESM.pdf-132-NDUFA9

Genes (14): DPY19L1 HSDL1 INF2 LRRFIP1 LSM12 MAP7D1 P3H1 PDS5A POLR1F QRICH1 QSER1 SMU1 TSR1 TUBB8
Column: 41419_2025_8327_MOESM1_ESM.pdf-133-HNRNPUL_2

Genes (15): ANO6 ARID4B FNDC3B GLYR1 GPAT3 GXYLT1 HSD17B12 LARP7 MIX23 NADK2 NCBP3 ORMDL2 PHLDA2 PLCH1 TSLIG3B
Column: 41419_2025_8327_MOESM1_ESM.pdf-134-TIMM50

Genes (15): ACTBL2 AGK ALG10B BOLA3 CDCA8 CYBRD1 FAM133B LACTB2 NOM1 OCIAD2 PYCR3 TMEM41B TMEM97 YIF1B ZNF326
Column: 41419_2025_8327_MOESM1_ESM.pdf-135-USP39

Genes (16): AARS2 COA6 EARS2 EMC4 MIA3 MTX3 PCID2 PDZD11 PITRM1 PPP6R3 PRRC2B RABL3 RRP12 SAMD9 SLC27A3 TOR1AIP1
Column: 41419_2025_8327_MOESM1_ESM.pdf-136-MEST

Genes (15): COX20 DNTTIP2 EOGT EXOSC6 HP1BP3 NKAPL NOL9 NUP188 ODR4 RARS2 SAMD4B SPOUT1 TMEM201 TMEM63B ZC3H13
Column: 41419_2025_8327_MOESM1_ESM.pdf-137-SPECC1

Genes (15): ACBD5 ATAD3B ATPAF1 CROCC DDI2 H3-7 IBA57 INTS11 KIAA1217 MICOS10 MRPL2 NT5DC1 RBM26 UBR4 WLS
Column: 41419_2025_8327_MOESM1_ESM.pdf-138-GPATCH4

Genes (15): ABHD17B ANKRD22 BROX CDKAL1 ECPAS GPR107 LYPLAL1 MICOS13 MTARC1 RIF1 RNF20 RPRD2 SPRYD7 ZDHHC20 ZMYM4
Column: 41419_2025_8327_MOESM1_ESM.pdf-139-LYRM7

Genes (16): ARID2 ATL3 CDCA2 CWF19L1 FAM91A1 INTS3 KANK2 MAP1S NXN RPL7L1 STEAP3 TNS3 UTP25 VIRMA ZFYVE26 ZNF787
Column: 41419_2025_8327_MOESM1_ESM.pdf-140-CD276

Genes (15): GRHL2 LAMTOR1 MRM1 NCAPH2 NIPBL PDE12 PLEKHA7 PPP4R3A PTRHD1 RAB12 RHBDD2 SLC25A24 SLC61A1 THOC7 TWF2
Column: 41419_2025_8327_MOESM1_ESM.pdf-141-CIAPIN1

Genes (15): CAVIN1 CDC73 ERAP2 ESRP1 HIBCH JMJD6 LPCAT3 MRPL14 MRPL54 PMF1 PPP1R18 RETSAT SLC27A4 TMEM214 ZCCHC8
Column: 41419_2025_8327_MOESM1_ESM.pdf-142-REEP3

Genes (16): C8orf82 CNNM4 CTR9 DARS2 EDC4 EMB FAHD1 GOLM2 INTS5 MEAK7 PDXDC1 PKN3 PRPF8 RSBN1L SLC27A1 TMEM65
Column: 41419_2025_8327_MOESM1_ESM.pdf-143-LETMD1

Genes (14): AGTRAP ATAD2 BRAT1 CRELD2 CYP20A1 DHRS13 FIP1L1 LARP1 LCLAT1 MIDEAS MTHFD1L TMEM205 WDR74 ZC3H14
Column: 41419_2025_8327_MOESM1_ESM.pdf-144-NCEH1

Genes (15): APOOL B3GLCT CD109 CERS6 FRRS1 HACD2 HSDL2 MPRIP NFXL1 QSOX2 SACK1H SRCAP TMPPE TMTC3 ZNF574
Column: 41419_2025_8327_MOESM1_ESM.pdf-145-WDR82

Genes (15): BZW1 CBLL1 DDX46 DHX30 EIF3M H3C15 IKBIP LARP4 LRRC8D NOL8 RPS27L SND1 SUPT6H TRMT10C TUBA1A
Column: 41419_2025_8327_MOESM1_ESM.pdf-146-UNC13D

Genes (15): COPS6 CYFIP1 ERMP1 FASTKD5 HS2ST1 KDM3B LPCAT2 MOB1A MRPL21 MYH14 NUP54 PHF5A POGZ TRMT1L ZC3HAV1
Column: 41419_2025_8327_MOESM1_ESM.pdf-147-MEPCE

Genes (14): DCXR DHX29 GOLGA7 HDGFL2 HEATR3 HUWE1 IRF2BP2 LRP10 MAVS MRPL55 POGLUT3 RBBP6 WAPL YTHDF3
Column: 41419_2025_8327_MOESM1_ESM.pdf-148-NUFIP2

Genes (15): AMIGO2 CENPV CMC1 GALNT7 GLRX5 GPAT4 METTL3 MRPL10 MTDH NOP9 PABPN1 PATL1 PBRM1 PHLDB2 PIP4P1
Column: 41419_2025_8327_MOESM1_ESM.pdf-149-TMED4

Genes (15): ALYREF BPHL CAND1 GPR180 IQGAP3 LSR LUZP1 NT5DC3 PPFIBP1 RETREG3 RPS19BP1 TAX1BP1 THOC6 ZC3H18 ZC3HC1
Column: 41419_2025_8327_MOESM1_ESM.pdf-150-KTN1

Genes (16): AHNAK2 ANKLE2 CPNE8 DDX42 GATAD2A MCAT NDUFA11 P3H2 PLD3 PTRH1 RAB43 RIOX2 SPATS2 STX12 VRK2 ZDHHC13
Column: 41419_2025_8327_MOESM1_ESM.pdf-151-NCAPG2

Genes (15): CCAR1 CHERP DNAJC10 GALNT12 LRRC8A MFN1 MRPL41 NELFCD PHC2 PHF6 RHOT1 RHOT2 SLC44A2 WDFY1 WDR75
Column: 41419_2025_8327_MOESM1_ESM.pdf-152-MISP

Genes (15): CHPF DHX37 ELMOD2 FTSJ3 GSPT2 KIAA2013 MICU2 RAVER1 RBM12B SLC35F2 SMC5 SRRM1 SUPV3L1 TMEM192 YAF2
Column: 41419_2025_8327_MOESM1_ESM.pdf-153-NRM

Genes (13): ABI1 ARMC10 CCAR2 CRYBG2 INTS1 LRRC47 NDUFAF2 NUP93 ORMDL3 PELP1 RDH10 SPART ZNF687
Column: 41419_2025_8327_MOESM1_ESM.pdf-154-ALDH16A_1

Genes (14): AFAP1L2 ASCC3 ATPAF2 CHCHD4 CISD2 GUF1 MICALL1 MMGT1 OGFOD1 PALS1 SLC35F6 STAG2 TOMM5 VMA12
Column: 41419_2025_8327_MOESM1_ESM.pdf-155-ABHD12

Genes (14): ARFGAP1 ARL6IP6 CDKN2A CGAS CPSF7 DCBLD1 DDX51 EMC1 ENAH KRI1 MRPL43 MRPL50 PAF1 UBR7
Column: 41419_2025_8327_MOESM1_ESM.pdf-156-JAGN1

Genes (14): ATAD1 ATP11C GOLM1 HSD17B11 PCYOX1L RDH13 RNF149 SCCPDH SERBP1 SUMF2 TMEM87A TXNDC5 UBAC2 UXS1
Column: 41419_2025_8327_MOESM1_ESM.pdf-157-PRPF38A

Genes (16): ABCF1 CCNY CHST14 DAGLB DIPK2A EHBP1 LSM14A MCU NAXE PDPR PHC3 RBM15B SMC1B SRFBP1 TSLIG3A ZNF280C
Column: 41419_2025_8327_MOESM1_ESM.pdf-158-LEMD2

Genes (16): ABHD11 ARID1B ATL2 CMAS FLAD1 GPRC5A LPCAT1 NUP35 NUP37 NUP43 PLBD2 PPHLN1 SHCBP1 SLC30A7 TOR1AIP2 TSPAN14
Column: 41419_2025_8327_MOESM1_ESM.pdf-159-NGDN

Genes (13): GDAP1 GOLGA5 ITFG1 MCFD2 NPLOC4 NUBPL SLC25A40 SLC35B2 SMARCC2 THOC2 UBA3 WDR36 WDR48
Column: 41419_2025_8327_MOESM1_ESM.pdf-160-GAS2L2

Genes (15): CCDC12 GEMIN5 GTF3C2 IPO4 NOC3L NUP133 NUP210 PPIL4 PPP1R13L PPP4R1 PTPMT1 SCARB1 TMEM263 ZC3H15 ZNF384
Column: 41419_2025_8327_MOESM1_ESM.pdf-162-SLC37A2

Genes (15): BRK1 CANT1 CHTF18 DCAKD FAR1 FBLIM1 GATAD1 HNRNPLL LEO1 PHLDA1 POF1B SCFD1 SLC20A1 STAG1 THEM6
Column: 41419_2025_8327_MOESM1_ESM.pdf-163-PDCD6IP

Genes (16): ATXN2L LMO7 MAIP1 NELFB PALLD PCNP PRPF31 PSPC1 RTN4IP1 SLC44A1 SPRYD4 SREK1 STON2 SYNE2 TMEM40 TRUB1
Column: 41419_2025_8327_MOESM1_ESM.pdf-164-UBLCP1

Paper: PMC12847741 (part 1 of 2)
